Source: Rummagene, which extracts columns of genes from supplementary tables. Genes are given as human symbols even where the study used another organism, and not in the table's order.

Genes (39): RRBP1, CAPNS1, GANAB, RPS15, CD99L2, RBP4, LMAN1, TM4SF1, RALY, RIGI, RUVBL1, IDH3A, ME1, HMGCS2, RAC2, CHTOP, AHSA1, RTN3, BCAM, COTL1, CLDN4, PSMA1, SRSF1, ENDOD1, AFG2A, EPCAM, ITM2B, MAP7D1, GET3, VWA8, APAF1, RPLP2, NHERF1, P3H1, LSS, PPID, THRAP3, GSS, S100A11
Column: main.nxml--Gene_name
Caption: tests (Fig. 2B). Of these, 40 were annotated with high confidence (Unique Peptide ≥2) (**Table 2**)  Putative M-APEX2 protein-interacting host cell proteins identified from MS dataRBP4GANABSRSF1RUVBL1ENDOD1GSSCOTL1CAPNS1PSMA1ITM2BPPIDDDX58MAP7D1VWA8RPLP2S100A11CHTOPTM4SF1CD99L2SLC9A3R1CLDN4DSTN DSNRPS15AHSA1LMAN1RAC2TACSTD1LSSRALYAPAF1RTN3THRAP3IDH3AME1ASNA1HMGCS2BCAMP3H1SPATA5RRBP1

Paper: PMC7980486
